Paper: PMC10234081
Source: Rummagene, which extracts columns of genes from supplementary tables. Genes are given as human symbols even where the study used another organism, and not in the table's order.

Column: CCHTS-26-1424.nxml--Unnamed_1
Caption: **1**  The detailed information and parameters of 17 targets in the PPI networkIL1BTNFPTGS2IFNGTP53SERPINE1MIFTGFB1CRHNFE2L2PTGS1SLC6A4TRPV1CD14CYP2C19HTR3AGSTK1
Genes (17): GSTK1, PTGS1, MIF, IFNG, CD14, TGFB1, PTGS2, NFE2L2, HTR3A, IL1B, SERPINE1, SLC6A4, TRPV1, TNF, TP53, CRH, CYP2C19
